Paper: PMC8012483
Gene lists read by software from the paper's tables and supplementary files (Rummagene). Names were converted to human gene symbols, whatever the organism studied; row order is not kept.

Column: fped-09-590040.nxml--Gene
Caption: the CFS data we used the frequencies provided by Perez et al. in their **Table 1**  Recalculated ratios of polymorphism frequencies of CFS patients to controlsGPBAR1HLA-CBCAMAAASFGASLC25A13MYBPC3PEX6CYP2D6HLA-DRB1PLA2G4DCYP2A6DDX51LHBHLA-ATPTEHLA-DQA1C6orf183C14orf37EFCAB4BPLD5MUC19ARHGAP42ADAMTS19LINC01171ANKDD1BZBED5CTC-441N14.4SLC35B2PRSS41OTOGMTCH2SULF1ART3PPHLN1PRICKLE1VARS2MORN2AC007956.1AREL1PRRT4HUS1PRSS56C5orf52ZNHIT1CPLX2
Genes (43): MTCH2, SLC35B2, DDX51, PRICKLE1, CYP2D6, FGA, CYP2A6, MUC19, AAAS, HLA-DRB1, ARHGAP42, PLD5, SLC25A13, MYBPC3, AREL1, HLA-A, ART3, VARS2, PEX6, ZNHIT1, ZBED5, PRSS56, PPHLN1, BCAM, OTOG, GPBAR1, HUS1, MORN2, SULF1, C11orf97, HLA-C, CRACR2A, HLA-DQA1, ARMH4, LHB, PRSS41, PRRT4, PLA2G4D, C5orf52, ANKDD1B, ADAMTS19, CPLX2, TPTE
